Paper: PMC10587250
Source: Rummagene, which extracts columns of genes from supplementary tables. Genes are given as human symbols even where the study used another organism, and not in the table's order.

Column: 431_2023_Article_5140.nxml--Unnamed_0
Caption: A total of **2**  Concentration of immune compounds (pg/g faeces) in faecal samplesMediatorIL-1bIL-1raIL-4IL-7IL-8IL-9IL-10IL-17IP-10MCP-1MIP-1
Genes (8): CCL2, CXCL10, IL10, IL17A, IL1RN, IL4, IL7, IL9
